Paper: PMC6236910
Gene lists read by software from the paper's tables and supplementary files (Rummagene). Names were converted to human gene symbols, whatever the organism studied; row order is not kept.

Column: 12917_2018_1636_MOESM8_ESM.docx-0-Target
Caption: reference genes. Using Normfinder, GAPDH and β-GUS were both selected for normalization (Additional file **8**)  Nucleotide sequences of equine-specific primers used in real-time PCR assays. (DOCX 22 kb)
Genes (8): ACTB IL6R IL6 IL10 IL4 IL5 GAPDH IL2
